Source: Rummagene, which extracts columns of genes from supplementary tables. Genes are given as human symbols even where the study used another organism, and not in the table's order.

Genes (6): SOCS1, PLA2G4A, SIGMAR1, AGRN, RYR1, ETFB
Column: OMCL2022-1507690.nxml--Gene_symbol
Caption: analysis, we find six genes from machine learning methods are included in the model (**Table 1**)  Multivariate Cox regression for model genesLowerAGRNETFBPLA2G4ARYR1SIGMAR1SOCS1

Paper: PMC9423988
